Source: Rummagene, which extracts columns of genes from supplementary tables. Genes are given as human symbols even where the study used another organism, and not in the table's order.

Genes (2438): MCFD2, SPOCK3, LRFN5, STAMBPL1, SLITRK5, CFAP300, PLS3, ZMYND11, DSC3, SYT4, TRIM23, MTUS2, PLA2R1, PRXL2C, PYGL, LRRC42, ABHD13, TGM1, SMDT1, HNRNPR, DTNA, USP53, CNTN4, ELP2, DNAH5, PNPLA4, TFPI2, ADPRM, RSL24D1, SIGLEC11, ZNF45, RIDA, SEC62, PMP22, DPY19L3, SEC23IP, CST6, SEMA3D, TOB1, FBXW2, HOXD9, DDX25, ST3GAL5, PWWP2A, FEZ2, CHUK, EGLN1, GOSR1, CPEB1, CCNDBP1, DSE, ZNF230, CD58, IGSF11, OSBPL1A, COL3A1, ATRX, RAB22A, LAMA4, KIF5B, ACSL1, FAM120B, TRIM68, SCFD1, DENND5B, CREBRF, PIK3IP1, SLC25A36, CUL4B, AGAP9, ADH6, SERGEF, PON2, PCID2, CHN1, SESN1, NEK9, TRMT11, CUL3, SLC39A6, XRCC4, BICDL1, TOMM20, MGST1, ROBO2, RASA1, MAOA, RAB3GAP1, ARRDC3, CLDND1, HSPA1L, ADH5, CCDC106, MTREX, ATG5, IL18, AXIN2, FABP4, SMAD9, PWP1, IFNAR1, MYSM1, PDPN, SLC25A3, VGLL3, RPA1, GAS1, TTC9, ZNF268, USP24, CLSTN2, OGT, DOCK11, DPYSL3, SHOC1, GNG4, OGFRL1, RTRAF, GAB1, NCOA7, PSMA1, DST, LANCL1, PDE3B, RERG, ZMYND12, RRAGA, PRCD, RALGPS2, PAQR3, RAB31, RC3H2, KCNJ2, CLIP4, SORBS2, ENOX1, FAM13A, IREB2, NIPAL3, HS6ST2, TIMP3, CLCN3, NPY, RAB23, UFL1, ACADSB, RLN2, ALDH6A1, NUDT21, PDHB, FPGT, RNASE4, FGF14, SPAG16, SPAG9, SOBP, NAP1L3, ZNF555, MBNL2, RUNDC3B, PLA2G4A, GLS2, ODC1, SYS1, BNIP3L, FTL, LGALS2, DIXDC1, PSMB8, SLC31A2, PALMD, MEIS2, PLSCR1, BACH1, SAV1, CYSTM1, LEPROTL1, PLEKHA7, SLC16A7, FAM204A, LRRN4CL, C4BPA, THAP1, PGR, ATM, LRRC3B, NTN4, ZFR2, CPVL, RBM7, ACSL3, NUDT3, HACL1, SCP2, RELL1, GIMAP2, ZFYVE16, NT5E, RPL15, ZNF559, RARRES1, STRBP, FASTKD2, CLEC4M, ARL4A, ELAC1, ST13, ATF7IP2, FGG, CPQ, MLH1, GLOD4, PATJ, PTPN21, CAND1, HELQ, DNALI1, NRXN3, GCNT1, AKAP12, GAREM1, USP31, MAP3K20, MYRF, JKAMP, NLGN1, ZFP36L2, FAM171B, GNA14, PDE7B, CBR3, STAR, PIP4K2A, IFT38, BBS4, SCG5, PJA2, C7, CUL2, GABPA, PPM1E, SNX16, MS4A4A, TPD52, ARRDC4, PLRG1, HPS4, THBD, CDK17, PRDX3, CFDP1, CTNNA3, SNX5, PARM1, SPRED1, GMFB, TMEM8B, NT5DC1, ACAT1, MCPH1, MARF1, SNX13, FAXDC2, SRGAP2, VPS50, CPS1, RPL36AL, ZCCHC24, TBC1D1, NBEA, GJA1, ARPC5, UBR3, FECH, RAB7B, APPBP2, RPL14, AP2B1, CALHM6, ANGEL2, AADACL2, SLC1A1, PCBP2, ETFBKMT, SAT2, TMEM59, DIS3L, DYNLT3, NOL7, FYB2, PWWP3B, LRRN3, SLIT2, FBXL3, B3GALT2, CHN2, RNF180, TPR, FBXL17, APH1B, C2orf76, ZMAT3, MDFIC, RAB1A, FOXP1, FGL2, PDZD2, SMAD4, SMIM15, OSTC, ZNF91, SOSTDC1, TCEAL8, STK32B, LXN, SERPINB9, CA12, DLGAP1, ABCA9, ZC4H2, CRISPLD1, LRP2, SKIC8, GRIK2, CAMSAP2, NHS, LHX9, ANKS1B, FBXL4, HNRNPDL, LRP11, SCOC, DDX3X, MRPL30, GNA13, IDI1, PIGK, N4BP2L1, ECRG4, COPS8, RO60, CACNB2, RTN1, CTR9, ASTN1, ZC3H13, ASXL3, PGCKA1, NCR3LG1, FGF1, SHE, IER3IP1, RORA, TTC13, NCKAP1, CDKN1B, TSHZ3, CAB39, CDON, CD44, GABARAPL2, MGP, SEMA3C, F5, ZMYM2, SSR1, VPS41, MEGF6, WIPF1, SIPA1L2, POGK, CCDC90B, DPYSL2, MYLK, CDK6, SMIM20, YWHAB, SDC2, HBB, ITLN1, PARVA, ERLN, PLCE1, SNRPE, VTI1B, P2RY1, SLAIN2, SCYL3, ODF2L, ROBO1, TAOK3, FGF2, ANXA1, SERINC1, KIDINS220, CPOX, RSPRY1, GDAP1, HNRNPM, ATP10D, ATP8A1, SMIM14, TMBIM4, ASPH, ZCCHC14, KDSR, EIF1B, PARP8, RGS18, LRRFIP1, ARHGAP44, CTSO, CBLN4, MPHOSPH8, DNAJC27, KIF1B, LCORL, FOXO6, RAB33A, VPS37A, ARLN, CAPS2, AJUBA, AP5M1, SCN4B, PLK2, TACC1, OTUD7A, AK3, KLF10, HLF, PTGER2, PIKFYVE, ALG9, CDK7, ING3, MSRB3, THAP6, SERPINI1, MED30, AIDA, PSPH, TDP2, TIMP1, NELL2, CRNKL1, TMEM150C, SNX19, RAB27A, ZNF32, PPP3CC, TOGARAM1, FRMD6, GFPT2, TBC1D9, TMF1, ZDBF2, IRAK3, BEX4, TCP11L2, FAM8A1, SLC60A1, ELF2, REV1, CPM, URI1, CD163, RHOQ, HFM1, FOXP2, SREK1IP1, CCDC28A, HPSE, YTHDC2, SNX9, OSTM1, SNX21, PSMD10, PBX3, UMAD1, CDC37L1, GALNT10, PRELID2, MIA2, CCDC80, ID4, NDFIP2, KCNJ8, BANK1, RAB18, DSTN, CYB5R4, PIGB, ZNF521, FGF13, NFASC, CYP4X1, NUDT6, DYNC1I2, AZI2, RBBP6, CCND2, UBXN10, ZNF354C, BBS12, ID2, LZIC, USP8, CCDC30, ARFGEF3, CASD1, SRRD, SHPRH, SIPA1L1, WDR35, NACA, RNF186, GALNT14, PLSCR4, PODXL, ST6GALNAC3, ACTR10, SMPDL3A, SPPL2A, SOX6, RPS6, FGF9, SPRY1, CFAP91, ARHGAP19, SIRT1, WDR44, PTGER3, RAB29, ITFG1, ADGRF4, PACRG, COBL, COPS4, TXNDC12, HTRA1, CSF2RB, FAM114A1, PERP, MRPS31, CDK15, PHLDB2, BPTF, KATNAL1, SULF1, NR2F1, GDPD1, KLHL7, C8orf48, C11orf58, UBE2Q2, STAG2, ZBED8, RNF114, NAAA, ALAD, ZC3H12C, DAAM1, SLC25A43, NAALAD2, TUBAL3, PPP1CB, CYP2A6, OCIAD1, KDR, CPNE8, CDC73, CLDN11, NFKB1, SNX3, NMRK1, EFEMP1, DTWD1, CFL2, DUSP16, C9orf72, WASHC4, WAC, CNKSR2, DCBLD2, SAXO2, PDSS2, HHIP, LSM14A, TVP23A, PLXDC2, ACO2, KLHDC8A, FAT4, FMN2, TMX3, TAF1A, SAP30L, COMMD10, CYBRD1, DPY19L2, MTFR1L, ZNF33B, ADGRD1, MARCKS, SEL1L3, NAE1, RBP4, ERAP1, CASP4, DNAJB4, SHISA3, AMHR2, LAMTOR5, RGS2, TIMM21, TUG1, ATP11C, SLC51A, DOCK5, GHR, TUBGCP3, KLF3, TCEAL2, COL4A6, GTF2B, ETS2, CSGALNACT2, ARHGAP28, NHSL2, PTPN3, SKIC3, ALDH1A1, CX3CR1, ITGA2, ARL8B, STX2, ANKRD50, CTNNAL1, CBX7, ARPC1A, ARHGEF26, MIPOL1, GPR137B, AIMP1, PRKCA, ZNF84, ANXA3, EID1, ZNF766, RPL3, ADAMTS18, GALK2, GNAI1, IL10RB, REPS2, SGTB, ZNF805, KCNMB2, KPNA6, STBD1, CHMP4B, TUSC3, ZNF274, SPATA7, TMEM17, WAPL, OAT, GREB1, PDK3, RUNX1T1, COPZ2, ATMIN, FZD7, ARL6IP5, CFAP43, VAPA, CCNYL1, ACSS3, TLCD4, CCDC68, ADCYAP1, DNAH10, ZNF395, SMU1, RAB12, MICU3, RAET1E, ABRACL, SNX1, SERPINB1, PITPNC1, CYB5B, ECPAS, WASF3, PHACTR2, TRPM3, FBXO3, UNC5D, POLR3GL, IMPDH2, CLDN15, PRRX1, NUDCD2, TCP10L, MET, SPOCK1, PLEKHG1, CGGBP1, EID3, KBTBD6, HGF, SLC7A2, WDFY3, PGK1, PKN2, DPP10, RNF38, HIVEP3, TINCR, ETNPPL, RFC1, MOCS2, ORMDL1, CCNI, DCUN1D4, TSHZ2, TMOD2, DNAI4, NFIA, SMIM19, ARHGAP18, SLC25A17, BTG1, ATP5MG, KBTBD7, SOWAHC, TM9SF3, RTF1, MAGI1, EMC2, ITM2B, SPG11, ZNF540, INTU, ZNF615, P4HA2, TRAPPC11, DDR2, CRYAB, INMT, MPDZ, TOR1AIP1, PPM1A, CALCRL, PRKACB, SDF2, FRMD4B, RYR2, ENPP5, REPS1, BEX1, TMEM245, C11orf97, PON3, ECM2, SON, HNRNPA0, CCDC32, RABEP1, PREPL, UBR2, HSP90AB1, CFAP97, OXR1, ZBED5, INTS6L, MINPP1, NHERF4, RAC1, TPM1, ACTR2, WLS, RHOA, DAZAP2, LIN7C, JAK1, LZTFL1, ROCK1, FGF7, LAMB1, COX15, ERICH3, ZNF207, TNP2, GABARAPL1, GABARAP, DNAJA4, ADGRG6, ATG2B, SASH1, SELENOP, SEPHS1, CD109, KLHL9, CLINT1, SELENOS, SMARCA2, GPC4, METTL14, TBC1D4, RIF1, ANKRD46, SLC71A1, LIMCH1, PRELP, IQGAP1, PDE10A, DOCK4, CDC14B, ZC3H14, CNTN1, MTF2, HMGCLL1, DRAM2, FEM1B, AKAP9, ARX, MRPL18, PAWR, DIS3, NANOG, COBLL1, OCRL, MIOS, KIZ, ANKMY2, IK, PIAS1, FRY, LAMA2, FAM13B, PODN, SNX14, EMB, TCEA1, SQOR, MEOX2, REEP1, RDX, SGCB, ERRFI1, TMEM154, CCDC50, WNT2B, NHLRC3, DKK1, NRK, LYSMD3, ALDH1A3, CLOCK, ZNF697, WDR7, ERMP1, MRC1, SDCBP, TBC1D19, MDH1, HACD1, AK7, PPP2R2A, ADO, LIX1L, STAM2, BICC1, PARD3B, ATL1, SSTR1, FAS, MNDA, DIPK1A, ADRA2A, ROR1, NPTN, APPL1, COG6, PPM1D, SPTBN1, CAB39L, GSTM3, ZFP82, CYB5D1, MAP3K8, GALC, PCDHB16, SCTR, FAM107B, NENF, TMT1A, EIF5A2, EID2B, SWAP70, ECHDC1, PLCL2, SH3RF2, ZDHHC17, ZFP90, STK33, ANKRD12, IFT88, HYCC2, NALF1, SYTL3, TMEM98, SLC44A5, FER, OPA1, ZSWIM5, RECK, GPNMB, MED6, L3MBTL3, EEF1A1, AGA, KLHL13, HERPUD2, COL21A1, ZNF471, KREMEN1, ZMYM6, SGCE, PKD2, ADH1C, KLHL4, NEGR1, COMMD8, KY, NHSL1, CBX1, UTP18, PPP4R2, TRIM61, LCA5, VDAC3, CSRNP3, PCCA, BTRC, LRCH2, SYNJ2, RIPOR2, LMAN1, WASL, AGTPBP1, CMTM4, KLF2, MEDAG, ATP5PB, TVP23B, FABP5, MAP1LC3B, SLC16A1, AFF3, CAT, HNRNPA3, YAF2, RHOU, C1GALT1, MITD1, ANXA2, NSA2, ZNF292, BEND5, GLCE, PROS1, SDHB, PSMB4, CDC42EP2, ZNF281, SPRR3, ZNF830, DDX1, BBS9, SUCLA2, AOX1, DRC11, DLG2, MALSU1, GNE, ITGB5, MTO1, ITPRID2, DMD, NUP37, STX12, SP3, NEK5, LITAF, ANXA9, NTNG1, TOX4, OXCT1, AP1S3, PURG, PRNP, NPTX1, AUH, RNFT1, NR3C1, CHMP2B, CMYA5, ABI3BP, PRRC1, HNRNPD, SOCS5, YY1, RBL2, DSEL, TTF1, CABCOCO1, SLC16A9, IDNK, USP47, GATA6, CHURC1, DOCK7, PCTP, PDE1A, SLC30A4, HOOK1, TPD52L1, RNF13, FGFR1OP2, PPM1L, GPR34, SPART, EIF1, BDH2, MORC3, SKIL, AS3MT, FOXL2, EIF3D, PEX5L, FBXO8, EIF3F, KRR1, SUGT1, OSBPL8, TMEM64, HINT3, USO1, MAF, CADPS2, YTHDC1, GABRB3, GLT8D1, MFAP3L, TMEM218, CARMIL1, C1orf56, FBXO7, CNEP1R1, NCK1, AKR1C3, SMARCA1, PLAAT1, SEC63, GPBP1, NPHS2, PIP5K1B, PGM5, DENND4A, MEF2A, PSMA3, SPRY2, AGTR1, PSIP1, BRD3OS, CAPN7, CINP, UQCRC2, HAVCR2, SNX2, UBE2K, FYRD1, MINDY2, SLC25A21, RAB11FIP2, MMP28, TRIM9, GPR37, DENND4C, ARHGAP20, CYP3A5, PABPC5, CMBL, PAXBP1, RAB28, ISCU, TMEM176A, CCDC25, RLIG1, N4BP2L2, TMEM47, ZBTB44, CHIC1, EPHX2, SOAT1, SYNE1, ELF1, FZD6, MBD4, RNF130, FH, PLCG2, GLS, ANO6, NR2C2, ATP2C1, TP53INP1, DZIP1, POLK, YIPF5, UNC80, EIF3H, MS4A6A, GABRA2, CAPZA2, ERICH5, CAVIN2, SFRP1, ANTXR1, MANEA, SRSF11, EPB41L4B, PNMA8A, IKZF5, TRIM6, TLR3, FBL, GOLM1, ZEB1, TSPAN8, DNAJB9, CAMK2D, TLL1, ZDHHC2, USP16, RBM5, FHL1, RABGAP1L, ING1, NFATC3, MMADHC, TSPAN5, ECI2, SYNE2, SP100, SAMTOR, PEX12, PCM1, KPNA5, GADL1, PPP2R5E, ELAVL2, WDFY1, LGALS3, GET1, PIEZO2, LRRK2, VSIR, CDC14A, PPWD1, ARHGEF28, CCAR1, FUCA1, AQR, BTD, SGCG, AGPS, PABIR3, NRG1, CDC26, RSPO1, RFXAP, AFG2A, RGS22, MIA3, RNF217, DNAJC12, FBN1, PIGL, EPB42, LRP1B, HBS1L, PCYOX1, CLK1, DIMT1, SGMS1, CLK4, ABHD6, SLC25A4, FSTL1, NEFH, STK31, ACADM, WBP4, ZNF596, FZD1, S100PBP, SLC25A27, KIAA1586, MRPL19, CFAP68, B4GALT6, SFRP2, GNAQ, TSPAN7, EDNRB, PRMT9, RETREG1, ARAP2, FAM13C, KMT5B, RNF125, SETDB2, CFAP221, ZKSCAN1, ACOX2, KCNAB1, ZKSCAN8, THYN1, MIMS2, ADAMTS17, CAV1, PRKAR1A, TRIM4, ATR, RPL22, ASAH1, TMEM67, CD200, UBE2B, NPNT, SH3GL2, RBPMS2, DNAJC6, COG3, SLC6A4, PCGF5, AHI1, DRAM1, TMEM123, CRLS1, EZR, HNRNPK, HSPA12A, BMPR1A, SLC40A1, TTC19, SLC35G1, PPP6C, SVIP, FBXL5, RNF146, RBM26, RNF14, IFT74, MAP4K5, CD46, RXYLT1, MOSPD1, LATS1, CNTNAP4, SLC4A4, SMAD5, CLMP, PCDH9, TDRD3, EIF1AX, SGPP2, TMLHE, MCOLN2, SLC13A3, RABGGTB, SEL1L, RPRD1A, FUT9, GSTA4, CIRBP, NOA1, PLCL1, SRSF10, ELOVL5, KLF4, BTN3A2, LGALS8, NRBF2, PTPN4, BCL2, LYSMD2, OMA1, CHGB, QKI, AHNAK, AKAP7, MINDY3, FCGR3B, HSD17B2, DDX50, CDK8, DPH6, FKBP11, SPOPL, IRS4, DHRS7, AFF4, XPO7, GFRA1, MORF4L1, AFG2B, MARCO, CLDN23, ZBTB20, ELOVL7, SLC30A7, RORB, ST7L, SLC16A4, BCHE, CPB1, TENT5A, RAB9A, CLN5, ZNF597, PTPRE, PRG4, SALL2, CHPT1, UGP2, CEP126, PPP2R2B, ZNF215, CDK12, C3, TTC17, ARHGAP5, GRSF1, RIOK2, SMTNL2, PDZD8, RDH10, DHRS7B, HERPUD1, TAF7, EXOC7, CCDC69, FCMR, TMED10, COPB1, MBP, PTGR3, SARNP, SPRED2, HMGN4, SEMA6D, GIPC2, TM2D1, OSBPL6, ARG1, GRAMD1C, LPAR5, NLGN4X, VPS26A, SULF2, TTC8, MCF2, TTC33, GNB4, RSRP1, IFNGR1, SLC39A8, NDUFV2, BLTP1, TNNI3K, ITM2A, CSGALNACT1, COG2, PCNX4, CDS1, LHX2, FBXO9, CLDN1, ZC3H12B, ATG14, TET2, SLFN11, ATP5F1A, USP13, ZNF106, MAGEH1, ZC2HC1A, SPATA18, LIPA, MBNL3, TLR1, KATNA1, PER3, XPA, ASTN2, AP1S2, ZNF451, AFF1, TFPI, TLE4, GNRH1, SYT1, PHLPP2, RBM43, PDLIM5, SUB1, GLT8D2, BCLAF1, NEK7, PLD5, PEX7, ALDH3A2, RNF141, KCNMB4, NR2F2, TIMP2, PELO, NBR1, FIG4, PTGIS, RNASEL, RBPMS, BCL2L13, REEP5, FAM241A, CASP1, BNC1, HAUS1, TMEM50A, CCT4, DUSP1, SCCPDH, ATOSA, MXRA7, TCEA3, SDK2, FMO1, DYNLRB2, NUP58, SLC35G2, MOCOS, ACAA2, CRISP2, CRYZL1, HSPB3, EPHA6, COX7B, RTN4, MTMR6, STX7, DNAL1, IPO5, RNF6, AIF1, SYTL5, CHRM3, TRPA1, RUBCNL, RBMS3, SLC2A13, UBE2I, APC, PRKG1, NSMCE4A, ERMAP, TENT2, PRR5L, GOPC, SH3GLB1, SYNC, IL16, DYNLT1, CALML4, IGFBP7, PTPRC, MYO5A, NPC2, SSPN, DYNC2H1, TBCEL, NDUFAF1, TGFBR3, DPY19L1, SKP1, ZXDB, ATP7B, SYBU, ZDHHC4, CFAP299, ABCA5, AKR1C1, SLC25A37, ADAMTS3, RBPJ, AMDHD1, CIMAP3, HDDC2, COL11A1, PDE8B, SLC46A3, UIMC1, HDHD2, PLEKHH2, WDR37, TMEM235, CFAP36, PTPN13, KLHL36, COLEC12, ALOX15, SLC9D1, CCDC126, FCHO2, KCNB1, TENM1, TEFM, TWSG1, TMEM38B, FNDC3A, STRN, PPA2, NPY1R, SLC2A5, RSPH3, FBXO11, C1orf87, ULK2, SARAF, ZNF426, IST1, PTHLH, EAPP, VIPR2, FERMT1, GYG1, EFNA5, SH3BGRL, ZYG11B, CPNE3, MATCAP2, UTP4, EML1, RAB8B, WTAP, PPP4R3B, DSG2, GATA5, FOLR1, CYP39A1, PRPF40A, MAN1A1, AGFG1, EBPL, TRIL, CELF2, FKBP7, CACNA2D1, KCMF1, TUSC1, KCNT2, CNIH4, PARD6B, PKHD1L1, GXYLT2, SCD5, RPRD2, TCF21, SRGN, PALLD, VPS13C, SLC7A4, KLHL31, VMA21, SGPP1, HCFC2, DENND1B, ACVR1, DMRT2, MYZAP, PDK4, PRKCB, CRB2, SEC24B, NHLRC2, ANKRD29, ATP6V1B2, ATP6V0E1, SEC22A, ILDR2, PEX19, AHCYL1, KCNRG, RPF1, YPEL2, SLK, PPP1R36, PROCR, FREM2, MIPEP, HSD11B1, REG3G, ZNF112, RIC1, KRT19, COG1, CCDC191, SLC15A4, FRAS1, ASF1A, FBXO30, BIVM, PRKAA2, CNTN3, DMAC2L, OGFOD1, SUCLG2, NSUN6, MCOLN3, MANBA, BBIP1, BPNT1, STXBP3, PCSK5, PDE5A, TMEM126B, RFX7, PAIP2, DNMBP, KDELR3, ADNP, SQLE, PCLO, MBLAC2, TRIM13, SPMIP4, PIK3C3, MRPL39, SREK1, DHX15, RBM12, SMIM7, KLF8, HSD17B6, TDRD10, PLLP, RGS5, RUFY3, RSL1D1, SLC9A9, IFIT2, GABRB2, DNAJC18, PRXL2A, EAF1, ISOC1, PKP2, CADM2, TRPM7, ANG, FAM149A, SOCS2, ITSN1, RCHY1, EFCAB6, CYS1, TCEAL1, ISCA1, PNRC2, PNISR, CDKL2, ZFPM2, BCAR3, CXCL6, EFHC1, TMCC1, WIPF3, SNX7, PAFAH1B1, RNF139, ZNF641, RAB38, DCTD, SYNRG, AP4S1, ETNK1, NDNF, FAM221A, HABP4, NOAZFP, PALS1, PCNX1, SNCAIP, BNIP2, MTSS1, DPP4, GATM, CHST9, DOK6, SIK3, PDGFD, MPL, BEX5, ARHGEF10, LYVE1, EPS8, PPP1R12A, CALB2, L3HYPDH, FOXO1, DPH5, P2RX7, BORCS7, SPRR2B, RNF128, MSRB2, POLI, ME1, GOLGA4, ZNF33A, PPP2CB, ZEB2, GNG11, PIK3C2A, TERF2IP, SAP18, C1QTNF7, TAX1BP1, SLC35F5, PGM3, ATXN10, CROT, PID1, TXNIP, SETX, AMIGO2, HPGD, CD59, CNR1, FNTA, ADAM9, SNAI2, SATB1, PRKAR2B, GARNL3, TMEM163, CEP112, DGKH, TMEM106B, ANO5, RRAS2, MCTP2, USPL1, OPTN, LMBRD1, NUDT9, HBD, ZNF804A, EPCIP, DAPK1, DPY19L4, ZNF385B, AMZ2, HNMT, NR1H4, LRRN4, METTL25, KIFAP3, PRDM5, NFIB, CANX, ZNF785, CYP3A7-CYP3A51P, SPARC, FAM149B1, AMD1, REV3L, TMEM232, PLPP1, TSLIG3B, LINS1, PTPRN2, FTH1, SLMAP, HOXD8, WASF1, CNIH1, FAM162A, LEPROT, TCEAL7, KIF6, SSX2IP, UPF3A, ACOT9, ATRAID, SEC11A, ASH2L, GSDME, MMP24, HEXB, CFI, CALCOCO2, PPP3CB, SRI, RICTOR, CLEC2B, HTATSF1, CLIC5, FBXL13, SETD7, SLC66A3, LSAMP, NEXMIF, RBMS1, GSAP, PAK3, TMEM37, SYNPO2, RPRM, RAP2C, SLITRK6, DZIP3, RAB11A, USP33, NSG1, PPARA, LLPH, TBC1D5, PRKD3, MCC, HSDL2, TRIQK, TMEM200A, ZNF25, PCDH17, SGK1, WDR36, C8orf88, HEATR5A, RNF145, TCF4, GNG2, CRYZ, ANOS1, HYCC1, PSMA5, NMNAT3, KLHDC1, ZNF398, NME7, CGN, C4BPB, HNRNPH3, ANGPTL1, EDNRA, SPIDR, IL22RA1, THUMPD1, GPM6A, LRCH3, AXL, COL14A1, TXNL1, PER2, COQ7, PDGFRA, TTC14, ZNF616, SEMA6A, CTSB, KIAA0930, EIF4E3, ENDOD1, PLPBP, CCDC186, DHX29, MICU2, SLC6A15, WASHC5, ZNF227, PPM1K, ISL1, PLIN2, TBC1D15, IRS1, SYTL4, PRR15L, SLC35A5, PTGDR, IGIP, AKAP13, CHD9, ZBTB43, RIMS1, KAT2B, NDN, PLCB1, PRKD1, BAG2, CPED1, WNT5A, ZNF302, ANKH, SKAP2, BAMBI, CD164, RFESD, RGL1, JMJD1C, ZNF397, RFX2, CYLD, GABRB1, OSGEPL1, TM7SF3, SDR42E1, ZCCHC12, SLC36A4, FAM133A, TRAK2, ATXN1, PIGN, MKLN1, PDS5B, KIAA1143, IMPA1, EIF2AK1, ZCCHC9, ZNF10, HS3ST1, DYRK3, PLD1, TM2D3, NECTIN3, ABCA8, ZNF420, BST1, DCLK1, CIBAR1, SLC44A1, PAPOLA, AGGF1, ZNF658, KLHL11, TBC1D8B, EBLN2, FBXO33, TMEM192, NR0B1, SCML1, ZNF655, BTNL8, BMP2, MAPK1, PRSS35, GSKIP, MFF, ATP6V1D, TGFB2, ZNF140, SHROOM3, TPBG, SSBP2, SH3BP5, GTF2E2, CCDC110, EMP1, HOXA5, LONRF2, RAB27B, PPID, UTP23, ITGAV, NEBL, PAK5, AMIGO1, ZBTB18, PRR15, F3, LPAR6, LIMA1, ENOX2, SERPINB13, TSN, IGSF10, ELP4, ROCK2, PTPRZ1, HOXC6, NAP1L5, ATP2B1, DHX40, CCDC91, PAPSS2, NR2C1, LY6G6C, KCTD3, PKIG, PAFAH1B2, SMPD3, BACH2, AKAP11, ZBED11, ZFHX4, NR1D2, RCBTB2, ALG13, CFH, MRGPRF, MAP4K3, S100A10, JCAD, ALG14, DSCAML1, NR3C2, PAPPA, RASSF8, ALG5, RNF11, LIAS, HEG1, ATF6, EFNB3, WDR17, SPATS2L, CSDE1, TMED5, RBM18, KTN1, ZNF572, BTF3, AASDHPPT, PPIB, NAV3, ARHGAP23, LAMP2, ME2, TMEM70, SLC39A10, GATA4, CDH11, CDO1, RPL36A, OTUD1, GNG12, CUL1, GPAT3, NELL1, ESD, FERMT2, TMEM87B, BLTP3B, TOM1L1, GRIN2A, PPP2CA, GSPT2, GNB5, ARHGAP6, PSMC2, ANXA7, ANAPC16, TP53RK, MGARP, SERTM1, PRMT6, LYPLAL1, MLLT10, ZNF671, VIM, ITPR2, CEP83, TCAIM, MTUS1, LAMP1, ZNF222, IL1R1, UAP1, CACHD1, CMTR2, SOCS6, PCMT1, PLEKHA1, COL4A5, NEDD4L, UBQLN1, RDH11, SELENOT, FLRT3, CAMK2N1, PNRC1, RAC2, GULP1, TMEM74, NAMPT, ZNF277, OMD, EFCAB7, CDH19, SPCS2, JAM2, UBL3, ST6GAL2, LATS2, MAT2B, HS2ST1, CCDC85A, TRIM71, EIF3E, CNOT10, THAP2, CNOT7, DORIP1, NXPH2, PNMA1, CCDC121, RGN, RBM3, SCARB2, ZFX, DOCK10, PARP4, BBS2, CALD1, PPP1R3C, CGRRF1, VLDLR, SOS2, SPATA6, CAV2, CPE, TGFBR2, RWDD1, OLA1, PTP4A1, ZMAT1, SGMS2, EVI5, ARL14EP, FAM3C, SERAC1, NKX3-1, ARHGAP32, GRM5, TNFSF13B, MED4, DPP6, TMEM167B, NPHP3, FAM20B, CDC16, CTXN3, ZNF148, UGGT2, CCN1, DMAC1, COL8A1, SLC30A1, BLOC1S6, PIP4P2, AGR2, SLC35A3, ETF1, ZNF654, PSMB1, TPRG1L, C3orf52, OGN, TMEM254, DISP1, PTPRH, MON2, PCOLCE2, HEBP1, RAB30, EIF3M, HLA-DRA, DLD, TMX4, ADH1B, HPF1, TTC27, STX11, USP12, TSPYL1, LRRC49, MYO5B, CRYBG3, TMEM255A, ATL3, COL6A6, ODAD2, NFE2L2, GSTO1, SCN2A, KCTD6, SCN3B, DCN, CMAS, MEF2C, TCEAL3, LUC7L3, CCNG1, RAB21, ID3, RASSF3, IGF2R, SLC25A46, GABRG1, BMAL1, CARNS1, CCDC171, SMARCE1, ADGRB3, CNRIP1, TFRC, HNRNPC, TNPO1, PLA2G12A, VAMP7, NRDC, CYP2U1, CREB3L2, SEMA5A, MED13, TBX18, CEP192, MAGI2, FAM110C, NAP1L2, MTHFD1, PEX2, RGS4, FGGY, DHFR2, KLHL27, EPB41L3, UACA, CEP19, TSPAN13, PEG3, CNIH3, NEDD4, PGRMC2, CDC42EP3, ASPA, UFSP2, DHRSX, ANKRD26, FDX1, RSBN1, UFM1, SUPT7L, H2AZ2, ZNF12, SNCA, CREBL2, NUDT11, TRIM2, CHRDL1, DIRAS3, SEL1L2, NKAIN2, PDGFRL, ZNF24, WNT16, FAM220A, PSD3, ABHD5, GPALPP1, DPYD, SFRP4, SLC41A2, LAMTOR3, TRPC1, DECR1, STK26, NQO1, FOXN3, KBTBD4, FYCO1, ERO1B, ZNHIT3, PABIR1, BZW1, CRIM1, SLC17A5, KITLG, TLCD2, BDKRB1, CLIC4, SYPL1, XIAP, CAST, CC2D2A, KCND3, PDGFC, RAD51C, RADX, SBSPON, GPRASP1, ATP11A, GPHN, IL6ST, JOSD1, LMBRD2, GKAP1, VPS26C, HAS1, ZNF211, TTLL7, LIFR, NUDT7, OLFML1, TRMT5, FAM184A, MON1B, CD9, PDLIM3, TANK, TAF9B, NIN, EIF5, ENPP4, TM2D2, KCTD16, PSME3, UBE2D3, ANXA11, KLHL20, SVEP1, ARID5B, IARS2, GNPDA2, IRX3, INTS10, HSPA2, DDX17, PTGER4, PCED1B, ATXN3, SEC23A, NCOA1, EGFR, ARMC8, BBX, TIAM1, TDRP, SMOC2, FAM181B, IL20RA, ERC2, HSD17B11, ARMCX4, ITPR1, LNX2, PLAGL1, KIF13A, STT3B, CCNG2, ANXA4, GATD3, B2M, S100A8, C1S, USP25, TRMT1L, CDC50A, CNGB3, UNC50, NDFIP1, NAP1L1, FAM120A, TBX3, ZHX1, RPLP0, MPHOSPH6, ANTXR2, NFYB, NSMAF, ARID4A, BCO2, AKT3, MIB1, ASNSD1, SESN3, UBA6, UTS2B, PURA, KBTBD11, CDC40, LDAH, ZNF547, TMEM87A, KANSL1L, TRIM36, DERL2, RRP15, ARMCX1, AQP9, DNAJB14, GALNT12, DYNC2LI1, MIER3, CITED2, CAPN2, ZNF226, ANXA5, KLF9, CCBE1, MED13L, FYN, PKIA, MAOB, PTGR1, BNC2, PYROXD1, IFI16, RAB14, ACADL, TRIP11, GCA, C6orf120, PPP1R3B, ZMYM5
Column: 41598_2026_53479_MOESM1_ESM.xlsx-GSE14407_downregulation-GSE14407

Paper: PMC13454582 (part 2 of 2)
